Paper: PMC9858567
Source: Rummagene, which extracts columns of genes from supplementary tables. Genes are given as human symbols even where the study used another organism, and not in the table's order.

Column: Table2.XLSX-Sheet1-Supplementary_Table2
Caption: Click here for additional data file
Genes (40): GCGR, OR9K2, CYP27A1, C22orf42, KIF5B, KLRB1, MEIS1, RGS20, SYNE1, F13A1, REDIC1, PCDH9, FBXO8, AFG2A, CLASP2, UNC119B, EFHB, CLDN1, TM4SF1, RSPH10B2, CDT1, CXCL10, KRTAP4-3, SLC26A8, DDIT4, CCL2, PTPN13, ZNF367, NKAP, TUBGCP3, TNFSF13B, MYO9A, CXCL11, SPIN4, TAAR1, CDC25A, CCL8, INSL6, GRIA2, SYT11

Column: Table1.XLSX-Sheet1-Supplementary_Table1
Caption: Click here for additional data file
Genes (77): EPHB2, IFIT3, STAT2, SAMD9L, CMPK2, RTP4, GIPC2, TRIM5, IRF1, MT1X, IFIT5, PHAF1, IFI44L, OAS1, CXCL11, ADAR, IFI44, OASL, TRIM21, MT2A, HERC6, TNFSF10, TRIM69, TNFSF13B, GBP1, ATF3, STAP1, APOBEC3F, GBP5, LNPEP, SHFL, MT1A, PNPT1, CXCL10, IFITM1, IFIT1, XAF1, SP110, SDS, MX2, RNF213, AIM2, APOL1, EPSTI1, HERC5, CCL8, PLSCR1, TRIM22, USP18, LY6E, RSAD2, EIF2AK2, IRF9, HAPSTR1, MX1, PML, TRIM14, SAMD9, OAS3, ISG15, UBE2L6, NCOA7, STAT1, TMEM171, IFI35, GBP3, IFIT2, OAS2, CASP10, DTX3L, CNP, PARP9, TRIM34, BST2, TOR1B, GBP4, AXL
